Gene lists read by software from the paper's tables and supplementary files (Rummagene). Names were converted to human gene symbols, whatever the organism studied; row order is not kept.

Genes (20): BECN1 BNIP3 CCL2 CD36 FKBP5 GADD45B GSTM3 HSPB8 IL1B IL6 PPARGC1A RICTOR RPL27 S100A10 SGK1 SHANK1 SQSTM1 STK11 TXNRD1 UGDH
Column: fphys-16-1682807.nxml-TABLE_1-Gene

Genes (13): BNIP3 CD36 FKBP5 GADD45B GSTM3 IL1B IL6 PPARGC1A S100A10 SHANK1 SQSTM1 STK11 UGDH
Column: fphys-16-1682807.nxml-TABLE_4-Role

Paper: PMC12660257
